Paper: PMC11341605
Gene lists read by software from the paper's tables and supplementary files (Rummagene). Names were converted to human gene symbols, whatever the organism studied; row order is not kept.

Column: 11250_2024_Article_4082.nxml-Table_1-Gene
Genes (9): CARTPT, FAS, FFAR2, GAPDH, GHR, MC1R, NPY, POMC, TBC1D1
